Paper: PMC12862278
Source: Rummagene, which extracts columns of genes from supplementary tables. Genes are given as human symbols even where the study used another organism, and not in the table's order.

Column: JCSM-17-e70214-s001.pdf-8-Unnamed_0
Genes (6): CALCA CCL2 CXCL10 IL13 IL15 IL17A
